Gene lists read by software from the paper's tables and supplementary files (Rummagene). Names were converted to human gene symbols, whatever the organism studied; row order is not kept.

Genes (6): ARMC1, EGR1, EGR3, NDUFB3, TTC33, ZFP64
Column: 41598_2019_Article_55785.nxml--Short_name
Caption: Because CF-PA2Vtech system could detect the antibody reaction (Fig. **1**)  Summary of cross-reactive clones by anti-HA antibodyARMC1EGR3TTC33ZFP64NDUFB3EGR1

Paper: PMC6920144
